Paper: PMC11487271
Source: Rummagene, which extracts columns of genes from supplementary tables. Genes are given as human symbols even where the study used another organism, and not in the table's order.

Column: 41598_2024_75322_MOESM2_ESM.xlsx-Supplementary_Table_7-Genetic_variants
Genes (5): APOC3, LPL, APOB, ANGPTL3, CETP

Column: 41598_2024_75322_MOESM2_ESM.xlsx-Supplementary_Table_8-Genetic_variants
Genes (6): ANGPTL3, APOC3, HMGCR, CETP, PCSK9, LPL
